Source: Rummagene, which extracts columns of genes from supplementary tables. Genes are given as human symbols even where the study used another organism, and not in the table's order.

Genes (48): AR, HNF4A, RARA, VDR, ESR1, NR2F6, NR2F2, ESR2, RORC, NR4A1, NR1H3, NR0B2, PPARD, PPARA, RORB, NR6A1, NR2E3, NR2F1, NR3C1, NR1D1, NR4A3, RORA, HNF4G, ESRRG, NR2C1, NR4A2, NR1D2, NR1H4, THRA, NR1H2, NR1I2, RXRG, NR3C2, NR5A2, PPARG, RARB, ESRRB, ESRRA, NR0B1, RARG, THRB, NR2C2, NR1I3, RXRB, NR2E1, RXRA, NR5A1, PGR
Column: 42003_2022_3857_MOESM6_ESM.xlsx-f-Classification_of_camel_SON_basal_genes_-_nuclear_hormone_receptors
Caption: (HUGO Gene Nomenclature Committee)28,29 of their encoded products (Supplementary Fig. S1 and Supplementary Data S**3a–i**)  Supplementary Data S3

Genes (47): ESR2, NR1H2, PGR, PPARA, NR3C1, NR5A2, NR2E3, ESRRG, RXRB, ESRRA, NR2E1, NR1I3, HNF4A, NR1H4, NR2F1, VDR, NR1I2, RXRG, PPARD, RXRA, RARG, NR4A2, NR1H3, NR0B1, NR4A3, NR2C1, NR4A1, NR3C2, NR1D2, NR6A1, NR1D1, RORC, AR, NR5A1, NR2F2, THRB, NR0B2, ESRRB, RORA, NR2F6, THRA, RORB, PPARG, NR2C2, RARB, HNF4G, RARA
Column: 42003_2022_3857_MOESM6_ESM.xlsx-f-Unnamed_5
Caption: (HUGO Gene Nomenclature Committee)28,29 of their encoded products (Supplementary Fig. S1 and Supplementary Data S**3a–i**)  Supplementary Data S3

Genes (263): ASIC3, CACNA1G, KCNA4, SCN10A, KCNK18, GJA5, GRIN2A, SCN5A, KCNK10, KCNG1, KCNH6, CLCNKA, AQP3, KCNC2, SCN11A, CACNA1H, CHRNA5, P2RX4, GJA9, SCN4A, KCND2, SCN9A, KCNA10, CHRNA3, CHRNA7, GJC3, PIEZO2, PIEZO1, SCN1A, GJA1, HTR3D, TRPC1, GRID2, KCNT1, CATSPER2, PANX2, CHRNA4, CATSPER4, KCNH4, KCNJ16, KCNJ13, KCNJ8, SCNN1B, KCNJ11, GABRD, CHRND, GJA8, KCNJ4, KCNQ4, TRPC3, KCNS2, RYR3, HCN4, CLCN7, GABRE, CLCN4, TRPV4, AQP4, CHRNA6, CATSPER3, TRPV3, KCNK16, GRIK5, KCNH2, KCNC4, KCNMA1, KCNG3, KCNA7, CACNA1I, AQP11, CHRNG, GRIA4, GRIN1, ZACN, KCNJ9, KCNQ2, ITPR1, TRPM6, CACNA1E, AQP7, GRIN2C, KCNB1, GJA4, TRPV2, KCNA5, ASIC2, KCNA1, GABRA1, KCNG2, KCNS3, CFTR, KCND1, GRIK3, KCND3, CHRNA2, CHRNA1, TRPM1, GABRR1, GJC2, P2RX3, KCNK13, GJD2, CNGA4, CACNA1D, GJB5, KCNJ5, GJC1, SCN2A, CLCN5, KCNK2, CHRNB1, ITPR3, GJB7, GABRP, CHRNA10, HTR3C, TPCN2, CNGA3, CACNA1C, KCNQ1, CATSPER1, CHRNB2, GJB1, GRID1, KCNB2, KCNA3, ANO1, HTR3A, GABRG3, GABRA4, TRPC7, CNGA1, KCNQ5, TRPA1, GABRG2, KCNK4, HTR3E, KCNJ14, GJE1, GJB2, GJA3, PANX3, HVCN1, P2RX6, CACNA1F, HCN1, GJA10, KCNA2, ITPR2, GRIN2D, CACNA1B, GJB3, ORAI1, PKD2, KCNV2, KCNK1, GABRA3, NALCN, KCNH3, CNGB3, KCNN4, KCNN1, PANX1, HCN3, GABRB3, KCNH7, GRIK1, ORAI2, KCNK7, GABRA5, ASIC1, TRPC4, TRPC6, KCNG4, P2RX1, KCNC1, GABRA6, GABRB2, KCNV1, AQP2, KCNK15, CACNA1S, TRPM5, MCOLN2, TRPM4, CHRNA9, KCNH8, GRIK2, KCNJ3, RYR2, KCNT2, PKD2L2, CHRNB3, GRIN3A, SCNN1A, AQP6, TRPV6, KCNJ15, KCNK5, PKD2L1, TRPV1, CLCN6, CNGA2, TRPM8, AQP8, CLCN1, TPCN1, KCNH5, CHRNE, GJB4, TRPM7, GRIA1, GABRG1, MCOLN1, KCNK12, HTR3B, GRIN2B, TRPV5, KCNN3, MIP, KCNA6, MCOLN3, P2RX7, CLCN2, SCN8A, GABRA2, AQP9, KCNK9, KCNK3, KCNN2, GABRR3, GRIA2, TRPM3, GLRA2, AQP5, KCNJ1, GLRB, GABRR2, TRPM2, CHRNB4, GABRQ, GRIA3, TRPC5, KCNJ10, P2RX2, KCNJ6, GRIN3B, KCNJ2, GLRA1, SCNN1G, SCN3A, KCNU1, GABRB1, KCNK6, GLRA3, CLCNKB, GRIK4, ORAI3, KCNQ3, GJB6, KCNK17, CLCN3, CACNA1A
Column: 42003_2022_3857_MOESM6_ESM.xlsx-g-Classification_of_camel_SON_basal_genes_-_ion_channels
Caption: (HUGO Gene Nomenclature Committee)28,29 of their encoded products (Supplementary Fig. S1 and Supplementary Data S**3a–i**)  Supplementary Data S3

Genes (248): KCNN3, GABRB3, KCNG4, TRPM7, GABRA1, GRIN2C, TRPM5, MCOLN3, CLCN4, TRPC3, CATSPER2, GABRR3, CACNA1H, GRIA1, KCNK7, TRPM8, CHRNA4, KCNG2, GLRB, SCN4A, KCNC1, CACNA1B, ITPR1, SCNN1G, GABRB1, SCNN1B, PANX1, KCNK12, HCN4, GABRR2, GRIN2B, RYR3, KCNH7, AQP4, GABRA2, KCNJ14, GABRE, GRIN2D, CLCN7, KCNK15, HCN1, KCNJ8, GABRD, CHRNA7, TRPV6, KCNV2, AQP3, TRPC7, KCNK13, KCNH4, NALCN, P2RX7, TRPC5, GJB2, GJB4, KCNB2, CACNA1D, GJB5, CATSPER1, CHRNA1, ANO1, CATSPER4, KCNJ9, GJB6, TRPM4, KCNK5, AQP11, HTR3E, CNGB3, CNGA1, KCNK9, KCNMA1, CHRNA6, GRIA4, ASIC3, ITPR2, KCNK3, ZACN, P2RX3, AQP2, TRPV1, GABRA3, TRPM6, KCNQ4, KCNK1, KCNG1, SCNN1A, KCNA4, TRPV4, CACNA1G, KCNS3, KCNJ5, GLRA2, TRPC6, KCNT1, CHRNB3, KCNK17, MIP, KCNC2, GJA5, GABRA5, GRIK5, GJA10, GRIN1, TRPM2, GJB7, SCN3A, SCN5A, KCNV1, CHRNG, GRIN3A, KCNQ2, PKD2L2, GJB3, KCNA1, CLCN3, TRPV5, GRIK3, KCNN4, P2RX4, MCOLN2, SCN9A, SCN2A, KCNU1, KCNH3, CHRNA3, ORAI1, CHRNB4, KCNJ13, KCNG3, KCNH5, ORAI2, SCN8A, CLCN2, CHRNA9, PANX2, SCN10A, CNGA3, KCNK10, GRIA2, HVCN1, HTR3B, CACNA1F, KCNJ15, CFTR, AQP8, KCNC4, AQP6, KCNA7, KCNN2, KCNA2, GLRA1, KCNJ11, KCNA3, TRPV3, KCND2, GABRB2, GJC1, ASIC1, CHRND, GJA1, KCNQ3, GJD2, CLCN1, KCNA5, KCND3, CNGA2, CACNA1E, KCNQ5, GLRA3, CHRNE, GRID2, GJA4, CNGA4, GABRG3, GABRG2, CHRNA5, KCNK16, GABRQ, CACNA1S, KCNH8, KCNB1, TRPV2, KCNQ1, CACNA1I, KCND1, GJA8, GABRP, KCNT2, KCNK4, KCNJ2, GRIK2, GABRG1, GABRR1, TRPA1, KCNK18, PIEZO2, MCOLN1, RYR2, SCN1A, TRPC1, GRIA3, AQP9, CACNA1A, P2RX2, KCNJ3, KCNA6, GRIK4, GJA9, CHRNA2, KCNJ4, TPCN1, GJB1, CHRNB2, CLCN6, CATSPER3, GRID1, GJC2, CHRNA10, GJA3, CLCN5, KCNK2, AQP5, KCNJ16, KCNN1, SCN11A, GJC3, ORAI3, GABRA6, TRPM1, P2RX1, GJE1, PKD2L1, ASIC2, TRPM3, KCNA10, HCN3, GRIN2A, KCNH2, CHRNB1, KCNJ6, KCNJ1, KCNS2, TRPC4, GRIK1, ITPR3, GABRA4, P2RX6
Column: 42003_2022_3857_MOESM6_ESM.xlsx-g-Unnamed_5
Caption: (HUGO Gene Nomenclature Committee)28,29 of their encoded products (Supplementary Fig. S1 and Supplementary Data S**3a–i**)  Supplementary Data S3

Genes (527): TAP1, SLCO2A1, SLC25A41, ATP4A, SLC7A5, ATP8B1, ATP11C, SLC29A3, SLC11A2, SLC24A5, ATP6V1A, ABCA13, SLC35F6, NPC1L1, SLC52A1, ABCC4, ATP6V0B, SLC38A11, SLC34A3, SLC1A6, SLC9A8, SLC22A2, SLC30A6, SLC18A2, ATP4B, SLC38A4, TAP2, SLC43A1, SLC38A5, SLC16A14, ATP5F1D, TCIRG1, ATP6V0D1, SLC35F4, ABCB9, SLC12A5, SLC6A4, SLC22A31, SPNS3, ATP2A1, SLC35A1, FLVCR1, SLC19A3, ATP5ME, SLC16A1, SLC50A1, SLCO1C1, SLC2A4, SLC16A7, SLC17A2, ABCB8, SLC35G2, SLC26A11, SLC2A9, ATP2C2, SLC22A7, SLC29A1, ATP6V1G1, SLC44A4, TMEM165, SLC7A7, SLC2A11, SLC49A4, SLC25A36, SLC25A4, SLC25A23, ATP7B, ATP6V0D2, SLC25A44, SLC36A3, SLC17A7, SLC23A1, SLC34A1, SLC8A3, CTNS, SLC17A1, ATP1A2, SLC41A2, SLC9A6, SLC35D1, ATP6V1H, SLC12A4, SLC26A9, SLC25A46, ABCC10, SLC16A13, SLC4A3, NIPAL2, SLC25A40, SLC25A38, ABCC11, SLC39A11, SLC22A10, SLC19A1, ATP6V1C1, SLC45A2, SLC5A2, SLC39A5, SLC25A53, SLC25A22, SLC22A11, SLC43A2, SLC25A31, ABCA7, SLC18A1, SLCO4A1, SLC10A6, ABCA5, ABCB4, ABCB5, LETM1, SLC6A5, SLC45A1, UCP3, ATP10B, ATP13A4, SLC30A9, SLC39A1, ABCC2, SLC39A8, SLC26A2, SLC9A5, ANKH, ATP1A4, ATP8B3, ATP2B4, SLC33A1, SLC25A1, SLC25A17, NIPAL1, SLC30A3, SLC20A1, SLC2A6, ATP6V1E2, SLC10A2, ABCC12, SLC25A39, SLC25A45, SLC35F5, SLC52A3, MTCH1, ATP2C1, SLC10A1, SLC38A3, SLC19A2, SLC22A1, SLC35A5, SLC38A8, SLC7A3, SLC6A18, SLC51A, SLC4A1, SLC25A43, ABCG1, SLC7A14, SLC13A2, SLC37A3, SLC35G4, ATP5MF, FXYD1, SLC9A7, SLC1A7, MPC1, SLC8A1, SLC30A10, SLC25A35, SLC7A4, SLC4A11, SLC2A12, SLC34A2, ATP6V1F, SLC39A6, SLC11A1, SLC27A4, SLC5A1, SLC9A1, ATP2A2, SLC6A15, ATP5F1E, SLC12A9, SLC25A11, ATP1A1, SLC6A20, SLC44A1, ABCD1, SLC32A1, SLC44A5, SLC7A6, SLC4A5, ATP2B3, PDZD11, SLCO4C1, SLC35D2, SLC37A4, SLC2A1, SLC35E2B, SLC2A13, ABCG5, SLCO2B1, ABCA4, SLC5A12, FLVCR2, SLC35G3, SLC31A1, FXYD3, ATP6V1C2, SLC20A2, SLC48A1, SLC25A47, ATP2B2, ABCC1, SLC35B3, SLC12A7, SLC35F3, ABCA10, SLC25A27, SLC6A9, SLC35C1, ATP8B2, SLC24A3, SLC10A3, UCP2, SLC9C2, SLC29A4, ATP6V0A2, SLC38A10, SLC5A5, SLC25A52, SLC35A2, ABCD3, SLC4A7, SLC5A8, ATP8A1, SLC37A1, MPC1L, SLC14A1, SLC18A3, ABCC6, FXYD2, UCP1, SLC5A10, SLC7A11, SLC22A16, SLC26A7, SLC18B1, SLC5A9, SLC6A16, ABCG2, SLC25A6, LETMD1, SLC5A11, SLC41A1, SLC35G1, SLC25A2, SLC28A2, ABCC3, SLC13A3, SLC22A14, ATP9B, SLC23A3, SLC24A2, SLC22A3, SLC9A9, RHAG, SLC39A3, SLC16A3, SLC25A28, ABCA2, RHCG, SLC61A1, SLC26A6, SLC31A2, ATP12A, SLC13A4, SLC6A11, LETM2, SLC1A5, ATP8B4, SLC12A8, SLC41A3, SLC9C1, SLC44A3, SLC25A30, SFXN3, SLC12A3, SLC37A2, ABCB11, SLC28A3, SLC27A5, SLC14A2, SLC30A2, SLC4A8, ABCC5, SLC7A2, SLC26A5, SLC15A4, SLC13A5, ABCB7, SLC2A10, SLC49A3, SLC38A2, SLC35B1, SLC6A8, SLC4A4, CDC50A, SLC35E4, SLC24A1, ATP11B, SLC22A9, SLC67A1, SLC35B4, TUSC3, ATP6V1B2, SLC29A2, SLC23A2, ABCA8, SLC6A19, ABCA12, SLC66A2, ABCG4, MTCH2, SLC39A13, SLC27A2, SLC36A4, SLC7A8, SLCO3A1, SLC35G5, SLC35E3, MPC2, SLC6A17, SLC17A5, SLC25A15, SLC17A9, SLC16A9, SLC46A2, SLC25A12, SLC6A3, SLC17A4, SLC35A3, SLC1A1, SLC6A6, SLC17A6, EPB41, SLC39A7, SLC51B, SLC7A1, ABCB6, SLC45A3, SLC10A7, ABCA1, SLC25A25, ATP5F1B, NIPA1, ATP11A, SLC28A1, SLC7A10, SLC26A1, SV2A, SFXN1, SLC27A3, SLC25A51, RHBG, SPNS1, SLC43A3, SLC8A2, ATP13A5, SLC16A2, ATP13A2, SLC39A2, NPTN, SLC25A34, SLC38A9, SLC9B2, SLC12A1, SLC39A9, SLC38A6, SLC6A2, ABCA9, SLC22A8, ATP13A1, SLC35D3, SLC47A1, SLC9A3, SLC3A1, SLC22A17, SLC35H1, ABCC9, SLC9A4, ABCG8, SLC17A8, SLC9A2, SLC25A29, SLC7A9, SLC1A3, SLC26A8, SLC35F1, ATP6V0A1, ATP1B3, MPDU1, SLC22A13, ABCA3, SLC39A10, ATP2A3, SLC25A37, SLC25A32, SLC25A13, SPNS2, SLC8B1, SLCO5A1, SLC2A8, SLC30A7, SLC35E1, SLC25A5, SLC17A3, SLC30A4, SLC44A2, MAGT1, SLC4A9, SLC66A3, SLC52A2, ABCD2, XPR1, ATP6V1D, SLC39A14, ABCA6, ATP10D, SFXN2, SLC35G6, SLC15A3, SLC25A26, SLC25A10, SLC26A4, SLCO1B1, SLC26A3, MFSD2B, SLC27A6, SLC60A1, ATP5F1C, SLC30A1, SFXN5, NPC1, SLC6A12, SLC38A1, SLC30A5, SLCO1A2, SLC2A5, ATP6V0E2, SLC25A48, SLC36A2, SLC13A1, ATP1B1, SLC16A12, ATP7A, SLC6A1, SLC16A8, ATP6V0E1, SLC25A21, SLC25A24, SLC16A5, SLC22A15, SLC12A6, SLC35B2, SLCO1B3, SLC4A10, SLC2A2, SLC24A4, SLC25A14, SLC10A4, SLC4A2, ATP5F1A, ATP5PB, SLC6A7, SLC47A2, SLC10A5, NIPA2, ATP6V1B1, MFSD2A, SLC25A16, SLC25A19, SLC1A4, ATP8A2, ATP1A3, ATP13A3, ABCB10, SLC30A8, SLC9B1, NIPAL3, SLC60A2, SLC25A3, SLC3A2, SLC16A11, SLC5A6, SLC1A2, SLC38A7, ATP6V0A4, SLC15A2, SLC22A23, SLC16A6, ATP1B2, SLC46A3, ABCC8, SLC36A1, ATP6V1G3, ATP2B1, SLC66A1, SLC45A4, SLC15A1, ATP9A, SLC25A33, SLC35A4, SLC5A7, SLC22A6, SLC39A4, SLC27A1, SLC16A10, SLC40A1, SLC25A42, ATP5PD, ATP5PF, SLC16A4, SLC12A2, ATP6V0C, SLC35F2, SLC46A1, ABCB1, SLC6A13, ATP5MGL
Column: 42003_2022_3857_MOESM6_ESM.xlsx-h-Classification_of_camel_SON_basal_genes_-_transporters
Caption: (HUGO Gene Nomenclature Committee)28,29 of their encoded products (Supplementary Fig. S1 and Supplementary Data S**3a–i**)  Supplementary Data S3

Genes (483): SLC34A3, SLC9A6, SLC1A5, SLC66A2, ATP7B, SLC43A3, SLC26A6, CTNS, SLC39A2, ATP1A3, ABCG2, SLC10A6, ABCB7, ATP6V0A4, SLC23A2, SLC9A7, SLC16A9, SLC27A4, SLC35E2B, ATP2B2, SLC30A2, SLC45A3, SLC18B1, SLC38A8, SLC35D3, SLC25A35, SLC14A1, ABCG5, SLC25A43, SLC35D1, SLC25A29, SLC17A1, SLC30A5, SLC26A2, SLC35F5, ATP2B4, SLC32A1, SLC25A17, MTCH1, SPNS1, SLC25A28, SLC10A3, SLC15A3, ABCD3, SLC51B, SLC30A8, SLC4A2, SLC2A2, SLC17A2, ABCD1, ATP1B1, LETM2, SLC7A4, SLC6A19, ABCB10, SLC38A5, SLC4A4, ANKH, SLC25A41, SLC25A37, SLC38A11, SLC24A2, SLC5A8, SLC35F4, PDZD11, ATP5F1A, SLC6A20, SLC37A2, ATP1A2, SLC39A6, SLC36A3, SLC22A2, ABCA7, SLC35C1, SLC22A15, SLC38A9, SLC38A6, SLC22A11, SLC39A10, SLC30A9, SLC25A11, SLC2A12, SLC35B2, ATP1A1, ATP7A, SLC9A8, SLC10A5, SLC4A7, ATP6V1C1, ATP6V1C2, SLC39A4, SLC5A7, SLC22A8, SLC16A13, ATP5F1B, ABCD2, SLC35E1, SLC34A2, ATP6V0B, SLC26A11, SLC10A7, SLC24A5, ATP6V1G3, SLC20A2, SLC39A5, SLC13A3, SLC35E3, SLC26A9, SLC6A15, ABCB1, ABCA5, SLC13A4, ATP5ME, SLC17A3, SLC9A1, SLC29A3, ATP6V0A2, SLC28A3, SLC15A2, TUSC3, SLC25A4, ATP6V0D1, SLC7A9, SLC25A42, ATP2A3, SLC1A7, SLC44A4, ABCC5, SLC66A3, SLC10A2, SLC22A6, SLC18A2, SLC4A1, SLC38A4, ABCC4, ATP2B1, SLC22A31, ATP12A, SLC12A9, SLC4A9, SLC46A1, ABCA3, ATP6V0C, SLC13A5, SLC25A33, ATP6V0D2, SLCO3A1, SLC30A3, SLC25A3, SLC16A14, SLC60A1, SLCO4A1, SLC25A26, SLC15A1, SLC26A8, SLC7A3, SLC49A4, SLC22A13, SFXN3, SLC35F3, SLC25A21, SLC36A1, SLC43A1, SLC35F2, SLC12A1, ABCG1, SLC9A2, SLC37A3, ABCB11, ATP4A, SLC24A1, SLC35A1, NPC1, ATP8B2, SLC12A2, SLC12A7, SLC6A18, ATP6V0E1, SLC45A4, SLC7A2, SLC9A5, SLC7A7, SLC5A11, SLC38A1, SLC35F1, SLC19A2, ABCA6, SLC30A1, ATP9A, SLC6A1, SLC4A3, SLC17A7, SLC18A3, XPR1, SLC66A1, SLC38A2, SLC8A1, LETMD1, SLC6A17, SLC30A6, SLC12A3, SLC44A5, SLC5A6, SLC35G2, SLC61A1, SLC35A4, CDC50A, SLC29A2, SLC7A14, SLC26A4, SLC6A5, NPTN, MFSD2B, ABCC10, SLC25A47, SLCO4C1, MTCH2, SLC37A4, ATP13A2, SLC1A3, SLC5A5, SLC17A9, SLC5A2, SLC25A48, SLC5A9, ABCB8, SLC23A1, SLC8B1, SLC51A, SLC16A10, SLC12A5, SLC38A3, SLC26A7, SLC39A1, ABCA12, SLC44A3, ATP2C1, SLC16A11, SLC2A9, SLC47A1, SLC17A6, SLC6A6, SLC4A10, SLC67A1, SV2A, SLC18A1, NIPAL3, SLC16A2, SLC25A27, SLC13A1, SLC16A8, SLC22A23, SLC17A8, SLC60A2, ATP1A4, SLC45A1, SLC39A14, SLC35F6, SLC11A2, ATP13A5, RHCG, SLC1A6, NPC1L1, UCP1, SLC2A5, SLC6A2, FLVCR1, SLC34A1, SLC16A7, SLC25A34, SLC50A1, MPC2, SLC22A1, ABCC8, SLC29A1, SLC27A5, SLC25A23, ATP11C, SLC9A4, SPNS3, ABCA1, SLC6A12, SLCO1A2, SLC2A10, SLC8A2, SLC22A7, SLC6A3, ATP8B1, SLC16A4, SLC9B2, SLC20A1, ABCB9, SLC30A7, SLC15A4, ATP13A4, ATP6V1F, SLC27A1, SLC48A1, SLC23A3, SLC2A4, SLC17A4, SLC6A11, SLC4A5, SLC39A8, SLC35A2, SLC35B3, SLC29A4, TMEM165, SLC25A30, SLC7A8, ATP6V0A1, SLC41A3, SLC25A53, SLC25A44, SLC25A45, SLC4A8, NIPAL1, LETM1, ABCC11, SLC25A22, SLC36A4, SLC22A17, ATP1B3, ATP4B, ABCA10, ABCA4, MAGT1, SLC25A46, SLC36A2, SLC13A2, SLCO2A1, FLVCR2, SLC12A6, SLC5A12, RHBG, SLC25A1, SLC25A12, SLC35G1, EPB41, ABCC1, ABCC9, ATP5F1C, SLC27A6, SLC25A31, SLC5A10, ATP13A3, ATP11B, SLC35E4, ATP6V1H, SLC40A1, NIPA2, SLC25A40, ATP6V1D, ATP2A2, SPNS2, MFSD2A, SLC7A11, SLC10A4, SLC2A6, NIPAL2, SLC7A1, SLC25A24, ABCB4, SLC28A1, ATP10D, SLC6A7, SLC2A13, SLC16A5, SLC25A2, SLC25A16, SLC9C1, SLC25A13, SLC11A1, SLC19A3, SLC25A38, SFXN5, ATP8A2, SLC28A2, SLC44A1, ABCB5, SLC22A3, SLC7A6, SLC25A15, SLC27A3, SLC52A3, ABCC12, ATP13A1, SLC30A10, SLC27A2, SLC31A2, ATP1B2, ABCC6, ABCG4, ABCA13, SLC41A1, SLC45A2, ATP9B, ATP6V1A, SFXN1, SLC4A11, SLC1A2, SLC39A9, ATP6V1B1, ATP5F1D, SLC16A12, SLC31A1, SLC1A1, SLC39A7, SLC35H1, SLC16A3, SLC26A1, SLC24A3, SLC26A5, NIPA1, SLC37A1, SLC33A1, SLC46A3, SLCO5A1, SLC6A13, TAP1, SLC3A1, SLC25A14, SLC22A14, SLC41A2, ABCA8, SLC9B1, SLC38A10, SLC6A16, SLC39A13, ATP10B, SLC35B1, SLC47A2, SLC9C2, RHAG, SLC3A2, SLCO1C1, SLC26A3, SLC25A25, SLC25A19, ATP2A1, SLC43A2, ATP2B3, SFXN2, ABCC2, SLC6A4, SLC9A9, SLC46A2, SLC17A5, SLC7A10, SLC8A3, SLC16A6, SLC24A4, ABCG8, SLC30A4, SLC2A1, SLC44A2, SLC5A1, ATP8B4, SLC9A3, ABCB6, ATP6V1B2, ATP2C2, SLC35B4, ABCC3, SLC49A3, SLC10A1, SLC38A7, SLC12A8, SLC39A3, ATP11A, SLC25A36, ATP8A1, ATP5F1E, ATP6V1E2, SLC1A4, SLCO2B1, SLC6A9, SLC22A16, SLC39A11, SLC12A4, TCIRG1, SLC35A5, ATP6V1G1
Column: 42003_2022_3857_MOESM6_ESM.xlsx-h-Unnamed_5
Caption: (HUGO Gene Nomenclature Committee)28,29 of their encoded products (Supplementary Fig. S1 and Supplementary Data S**3a–i**)  Supplementary Data S3

Genes (194): BRWD3, CD4, SLAMF7, STING1, FABP2, HSP90AA1, BCL2L1, RGS2, EPAS1, LRRC32, SOS1, CRABP1, BRWD1, TUBA1A, CD38, RGS12, TUBB, MALT1, ADIPOR1, TTR, RGS16, PRF1, RBP3, NFKBIZ, RGS17, TRAP1, GPC3, SEMA4D, F5, RGS6, BSG, FCAR, BAZ1A, FABP6, BPTF, ICOS, STAT3, TIGIT, HSPA1B, CEACAM5, ENG, NRP1, ILDR2, RGS19, CTLA4, F8, SMARCA4, SELP, BCL2, RGS9, BAZ2A, CD37, MNDA, BAZ1B, RGS10, TUBB3, CD22, FOXN1, AHR, PVRIG, LILRB1, CD247, AGER, FCER2, FABP9, CD80, RGMA, RGS21, IFI16, BIRC2, RBP7, CRABP2, TACSTD2, NCAM1, CD6, NOTCH4, PDCD1, RGS3, TSPO, CHI3L1, RGS7, CD36, NOTCH3, BIRC3, L3MBTL3, CD1D, PHIP, SERPINC1, CD28, BAZ2B, VSIR, RBP5, CD79B, CD14, UNC119, FABP1, CLDN18, LINGO1, MYBPC3, ZMYND8, CLEC12A, NAIP, HSP90AB1, RGS4, TUBA4A, CLEC4E, SIGMAR1, FABP4, HSPA6, FCER1G, TMEM97, RGS1, SIRPA, KLRC1, FCGR3A, NECTIN4, GNAQ, MS4A1, BTN3A1, RLBP1, RGS13, CLEC7A, XIAP, S100A11, NUCB1, RBP4, STAT6, FABP5, RGS8, RGS20, PVR, ADIPOR2, EEF2, RASGRP1, RGS5, RTN4, KEAP1, BIRC5, HSPA1L, HSPA8, HSP90B1, CD2, PBRM1, NFE2L2, CD74, MCL1, FABP7, BCL6, LY96, CECR2, SP100, PMP2, RGS18, TUBB4B, CD33, CD47, NOTCH1, NOTCH2, FCER1A, BRPF1, SP140, CD19, HSPA2, TPBG, CD276, CD86, SP110, KIF11, CRY1, BIRC6, FCGRT, RBP2, LANCL2, CREBBP, CD300A, BRDT, HAVCR2, LAIR1, ZMYND11, MS4A2, WDR5, LAG3, RBP1, PYHIN1, HSPA1A, FABP3, CD3E, SMARCA2, EP300, MCAM, TRIM66, FCMR, BRPF3, XPO1
Column: 42003_2022_3857_MOESM6_ESM.xlsx-i-Classification_of_camel_SON_basal_genes_-_other_targets_IUPHAR
Caption: (HUGO Gene Nomenclature Committee)28,29 of their encoded products (Supplementary Fig. S1 and Supplementary Data S**3a–i**)  Supplementary Data S3

Genes (164): RGS12, ZMYND8, BAZ2A, RGS13, ILDR2, BCL2L1, TSPO, BPTF, SERPINC1, BCL6, FCER1A, STAT6, LAG3, TMEM97, LANCL2, NCAM1, FABP5, RGS5, SMARCA4, L3MBTL3, RGS1, CRABP2, RBP1, CECR2, BRPF1, CLDN18, NECTIN4, XPO1, TIGIT, CHI3L1, VSIR, BIRC6, SEMA4D, HSPA6, RGS16, TRIM66, CRY1, NOTCH3, FABP9, RBP3, CLEC7A, MNDA, PHIP, CD37, CD80, TRAP1, MCL1, CD276, RGS17, RGS9, RGS18, BAZ1A, NAIP, ADIPOR2, BAZ1B, RGS21, CD86, CREBBP, MS4A1, CD74, MALT1, MCAM, BTN3A1, FABP4, FCMR, BIRC2, KIF11, UNC119, HSPA8, PBRM1, CTLA4, ADIPOR1, CLEC12A, TUBB4B, PMP2, RBP5, CD14, CD1D, CD38, XIAP, NOTCH4, RBP7, CD22, LINGO1, ICOS, CLEC4E, BAZ2B, FABP3, RGS4, BRPF3, FCGRT, STING1, FOXN1, BRWD3, PDCD1, STAT3, SLAMF7, MYBPC3, BRWD1, RTN4, LRRC32, RGMA, NFE2L2, TTR, SOS1, PRF1, SELP, KEAP1, F5, CD2, HSP90B1, RGS2, BCL2, RGS6, FCER1G, NUCB1, FABP7, CD3E, RBP4, EP300, ZMYND11, BIRC3, BRDT, TCF25, CD47, F8, HSPA2, RGS7, RBP2, RGS3, RGS10, HSPA1L, NOTCH1, CD4, TACSTD2, ENG, EEF2, CD247, FCGR3A, NOTCH2, SIGMAR1, RASGRP1, CD19, CD6, NRP1, NFKBIZ, PVR, MS4A2, EPAS1, FABP6, WDR5, TUBA4A, RLBP1, GPC3, RGS19, RGS8, PVRIG, TPBG, HSPA1B, LY96, AGER, FABP2, CD28, GNAQ
Column: 42003_2022_3857_MOESM6_ESM.xlsx-i-Unnamed_5
Caption: (HUGO Gene Nomenclature Committee)28,29 of their encoded products (Supplementary Fig. S1 and Supplementary Data S**3a–i**)  Supplementary Data S3

Genes (199): MDGA1, AGT, LRRC4B, CHRM2, RAB6B, FOXB2, INSYN2A, CCKAR, ADCY8, ACVR1B, PRRT2, HEYL, FCGR3A, FGL2, SEMA5A, C1QC, THRA, LINC02210-CRHR1, MYO16, CD63, CDYL2, GLCE, SYN3, KCNAB1, FKBP11, SELENOS, PCSK2, FUCA1, PARP8, RTL9, MARF1, PDZD4, PPIB, LAMB3, ARHGEF28, KCNQ2, SLC20A1, TMEM35A, COL1A1, ASS1, C1QL4, EFCC1, PCSK1, ELN, CFI, SFRP4, SPP1, KLHL1, SAMD14, SNX30, UNC13A, SLC24A3, PTPRN, ARHGAP36, TENT5A, OPRL1, ALDOC, OR1L8, SLC38A2, SLC3A2, SCG2, PRKCG, ADCYAP1R1, HSPA1B, PAMR1, ABHD8, RPN2, IGSF6, CAMK2A, SAT1, ZNF300, RAP1GAP2, ABTB3, FOS, DUSP9, CPNE5, C1QA, PPP1R15B, FXYD7, PTPRT, CITED1, PDIA4, MAMLD1, ETV5, SLC4A8, SYT4, RABAC1, NPB, CUEDC1, BTBD17, TARS1, SIK1, COL3A1, LCP1, UCK2, SLC14A1, LRP8, LARS2, RET, MLEC, NUCB2, CITED2, RASGRP3, VKORC1, BHLHE22, PRKCSH, NME1, PLXNA4, GLA, CREM, VSIG4, ERICH2, OR2D2, LRTM2, ARC, RAP1GAP, ASRGL1, RNF216, AEN, KDELR2, CTSS, RNF112, GABBR2, ZNF593, CFAP141, ECHDC3, TLE5, LAMC2, SDF2L1, KLK7, DGKG, SV2C, USP22, OGFRL1, PGM5, B2M, DPP10, SYT9, NRXN2, SERPINB10, GBA1, TMED3, ANXA2, FHOD3, IGFBP5, HR, LMO2, UNC80, CHAC1, LGALS1, TNFRSF9, MFSD2A, ADAMTS2, SCPEP1, CDH13, RANGAP1, RYR2, ACAN, ERN1, NWD1, C1QB, MYT1L, TUBA1A, ST6GALNAC5, ANXA5, CYP4V2, FXYD5, ERP29, SLC7A11, DBP, FOXP4, PDYN, TUBB, PYGM, P4HB, CTSA, ADRA1A, VWA5B1, ADAP2, AFMID, SAMHD1, GPR162, VGF, CRYAB, PAM, GP2, MYRIP, FLYWCH2, SCG3, SSR3, KRT78, CHD5, ADRA1B, ATP6V0B, ATF4, DLG4, FBXL16, EFNA3, SEPTIN3
Column: 42003_2022_3857_MOESM6_ESM.xlsx-j-Classification_of_all_differentially_expressed_genes_DEGs_by_WD_in_camel_SON
Caption: (HUGO Gene Nomenclature Committee)28,29 of their encoded products (Supplementary Fig. S1 and Supplementary Data S**3a–i**)  Supplementary Data S3

Genes (80): NME1, ARHGEF28, GLA, PCSK2, RET, FXYD7, TARS1, DBP, PRRT2, LRP8, P4HB, LRRC4B, FXYD5, FOS, ETV5, PCSK1, ACVR1B, SYT9, THRA, RYR2, ABHD8, MYT1L, KDELR2, ERP29, UCK2, PTPRN, LMO2, ANXA5, ADCY8, KCNQ2, SAT1, OPRL1, VGF, C1QL4, CHAC1, FOXP4, SLC38A2, AEN, EFNA3, TMEM35A, PDIA4, RNF112, LRTM2, RPN2, CREM, SFRP4, CD63, ADAP2, USP22, NWD1, PAM, GLCE, PTPRT, PLXNA4, ATF4, HEYL, SLC14A1, SIK1, SYT4, KCNAB1, TMED3, PRKCSH, PDYN, CDH13, CITED2, GABBR2, NUCB2, SCG2, SCG3, FHOD3, GBA1, SLC20A1, CITED1, UNC13A, SLC3A2, ABTB3, CRYAB, IGFBP5, ALDOC, TENT5A
Column: 42003_2022_3857_MOESM5_ESM.xlsx-e-Directions_of_expression_changes_of_common_DEGs_between_camel_and_rat
Caption: basally expressed (control) genes and differentially expressed genes (DEGs) are catalogued in Supplementary Data S**2a**  Supplementary Data S2

Genes (28): ERN1, TLR4, SSR3, FOSL2, P4HB, GAPDH, FOS, GLP1R, COL1A1, AGT, CREM, ATF4, VIP, PDYN, IRF8, PCSK1, CTSA, CCKAR, GABBR2, C1QB, VGF, ATP6V0B, SELENOS, HPRT1, CAMK2A, PTPRN, SCG2, COL3A1
Column: 42003_2022_3857_MOESM8_ESM.xlsx-c-Gene
Caption: Tissue Kit (QIAGEN, 69504), then amplified by PCR (primer sequences available in Supplementary Data S**5a**)  Supplementary Data S5

Paper: PMC9508118 (part 3 of 3)
